Paper: PMC13796914
Gene lists read by software from the paper's tables and supplementary files (Rummagene). Names were converted to human gene symbols, whatever the organism studied; row order is not kept.

Column: 41531_2026_1526_MOESM5_ESM.xlsx-Pre-clinical_Stage-Target
Genes (1324): JPH4, RASGRF1, RHBDL2, PCDHA7, WFDC8, KCNE4, KCNS2, GCG, MSX1, AKAIN1, RBM24, SP8, KHDC3L, FERMT1, NKX6-1, CCN5, RBP2, NELL1, OR11A1, IGFBPL1, SLC30A10, PGCKA1, FAM180A, CDH3, CDH20, AMELX, OTP, CFTR, KCNB2, EDNRA, CCDC83, SNAP25, HEYL, TJP1, SPRN, DLGAP2, KRT6B, HHIPL1, KRTAP4-9, GPX8, ADCYAP1, SORCS1, IGF2, KRT6A, KCNA1, PTCHD4, SNCB, AIPL1, EMP2, SCN1A, FBXL7, EMX2, CCDC158, KRT80, EVA1A, FBXL2, STMND1, CATSPERT, MYOT, A2ML1, ZNF99, CSMD2, GABRA5, DKK1, SHANK2, CADM3, FYB2, DIRAS2, DPF1, ATP2B2, TLX1, SERTM1, SLITRK2, CCDC33, MYH14, ROBO4, TSKU, TFAP2C, C17orf78, LMX1A, LPIN3, SYNPR, ERN2, MEPE, SLC19A3, FSHB, LIFR, LHX1, ATP2B3, PLET1, SLIT2, TEAD1, HOXD1, SLC38A4, PTGIS, IBSP, MARCHF4, TRPC5, CYP2W1, SOX14, STC2, KLK2, UBD, KCNIP1, KLF15, PRSS12, IFNA2, DEFA6, ABCG8, DNAH5, GBX2, GABRB3, PRAMEF14, SPAM1, PTPRT, IGDCC4, RARB, LRTM2, GPR6, USP29, KIF6, TEX38, ONECUT1, PLA2G2D, TTR, CYP26B1, ST8SIA2, BRINP2, FOXQ1, TBX2, SCGN, ITGA11, F7, SAMD11, SYT7, PITX1, WIPF3, C1QL3, ADRA1D, CST1, ONECUT2, PCDHAC2, SLC25A18, FRMPD4, DPPA5, KRT12, IGSF5, SYT16, MNS1, CHRDL1, RHCG, PDLIM4, FAT2, UBE2QL1, NKX2-2, NKX3-2, SMOC1, EBF3, SLC6A1, ATP6V0D2, IL22RA1, RAB17, DCLK3, SERTAD4, RNF186, ANGPTL7, TMEM35A, TLX3, UGT1A7, COL15A1, CALN1, SLC17A8, CHST3, PCDHA12, SHC4, HS3ST2, C11orf87, FOXN1, EML1, SLC16A12, MCHR2, SOX3, KIF26B, ZNF750, CNGA1, LRRTM1, SHISA6, MMP13, KDR, IGDCC3, WDR72, ARNT2, ADGRG7, SDC1, TMEFF2, PLA2G5, NRK, STEAP2, SERPINB4, HOXD3, TRIL, XDH, SLC7A2, DCLK1, FAM163B, PENK, SLIT3, HMGA2, TPRX1, OTX2, SSX7, NALF1, GPRC5A, GLI2, MYT1L, COL4A6, SLC9A4, PSG9, LDB3, SERPINB13, RASEF, ADGRA1, SH3GL3, TCEAL7, CCL16, PRR23A, LHFPL3, GALNT16, POU3F1, PHF21B, CADPS, FOXI2, PPP3R2, MB, HMX2, RNF128, PCDHA1, LRRC15, MDFI, PAX7, MAGEA3, AMER2, BRSK2, HOXC11, KRTAP5-8, BPIFA1, SNCG, LMOD3, NR2F2, KIAA1549L, SLC5A8, ODAD2, HAO1, BSND, LCE1E, PEG3, SMOC2, SOX1, OR51E2, ARHGEF38, LYPD6, NOTCH3, MALL, DSPP, NPAP1, SLC16A9, MUC13, GRIK3, ABI3BP, MSX2, SLC26A9, PCDHA6, IL20RA, CNGB3, OSMR, SLC25A47, NTN1, HOXA13, TENM3, PRTG, LRCH2, PSG1, HCN4, NXPH2, ZIC2, CNGA2, STOML3, JPH1, EBF2, NOS1, RERG, LGI2, IGF2BP1, KLK10, CLRN1, PAX3, EMILIN3, PRAME, PCDHB16, PCSK1, HIF3A, SSX2, SYT9, CABCOCO1, ANGPTL3, WSCD2, KRT7, ASS1, BCAR1, LCE1C, GLYAT, PHYHIPL, GDNF, RHBDL3, DZIP1, RFPL4B, HOXC5, SAA1, PLA2G4D, NPY1R, ANGPT2, GABRA3, PDE10A, NKX2-5, APOB, BARX2, SAMD5, FGD5, NPNT, GJA1, SLC39A12, GPX6, RBM46, C11orf96, MAGEB4, SSTR2, FLG, LECT2, FGF23, CRB2, CHRNB4, GPR12, NTF3, COL27A1, CNGA3, FOXC1, EPN3, VWA5B2, ATP10B, PRRX1, UNC13C, SMLR1, SEMA5B, ADAMTSL1, SLC18A3, LRP4, ID4, BOC, GATA6, GJB2, INSYN1, TRH, HRCT1, PITX2, NUTM2G, PAH, DPT, FRMD5, VGLL2, AVPR1B, PLP1, DEUP1, PDE1C, ADAM21, SLC13A5, OCA2, CACNG4, BRS3, CPN1, SRPX, NALCN, ATP6V1C2, PCDHA5, CELF4, UGT1A6, MS4A12, NPY4R, NLRP8, MGAT5B, INS, CRHR2, BDKRB2, EFR3B, DRD1, RGS4, SPDEF, TSSK1B, REG3G, SH3GL2, SEMA6D, TRIM67, FLG2, ZCCHC13, TBX18, CRH, CACNA1S, SLC17A4, ADAMTS9, PCDHB11, KSR2, FOXF2, PMP2, AGT, ARHGAP23, SALL3, MEP1A, FAT3, PNLIPRP3, LRP2, FOXL2, PRDM16, CLDN19, AIF1L, NEFM, HRNR, MYOM3, RAB3B, ADAM7, CNTN2, UGT1A4, EN2, ACSM2A, IL33, HPSE2, PALMD, ADAD2, SPRR1A, PCDH19, POU3F2, OR9Q1, MOBP, KCNJ16, LRAT, SV2B, RIMS1, SHH, ASB4, GABRE, GPR158, HSPB8, TBC1D26, PCDHB6, C4orf51, FGF1, OTUD6A, HR, MUC6, MARK1, ADCY1, FAM107A, JPH2, TMEM74B, SPSB4, RBP3, ARC, EYA2, HOXB5, CIDEA, SRD5A2, DEFA1B, CPLX4, MCIDAS, ADGRF1, SALL4, FGA, ALX4, FGB, OPCML, TOX3, TMEM233, CCDC160, WEE2, CHRNA3, TEX15, CCKBR, ABCC9, KRT37, PRR23C, C18orf63, ANO4, SGCG, IL17A, SLC4A11, C3orf80, SLC14A2, PTPN3, HOXA11, KRT20, UNC5B, PAK5, CYP26A1, RXFP3, AGTR1, HSPA4L, ACSM2B, CD5L, B3GALT1, SERPINB3, TMEM184A, AZGP1, HOXC10, CDH11, FGF18, KRTAP1-3, SRCIN1, TIPE3, OR51E1, LHX2, SLC5A1, HTR4, LRRC55, DPPA3, WNT7B, HOXB13, CPA4, RIMBP2, DPYSL3, HS6ST3, CLDN18, GRM7, PWWP3B, GFRA1, EPB41L1, VWA5B1, CCL11, CRTAC1, SOD3, NTRK2, MYO5B, HUNK, ADAMTS16, NOX5, ZIC3, PPIC, DMBX1, SLC34A2, NFASC, MEGF10, ZBTB8B, RAX, SFTA3, COL14A1, CTAGE1, IGF1, CACNA1G, CHD5, GREM1, KIAA1210, CEMIP, VTCN1, CALCA, CACNA1B, HFM1, PDE6A, KLK7, LRRC38, OLFML1, PTHLH, WNT3A, IL17RD, DMRTA2, IGFBP1, TBX15, OPN5, INSYN2A, GABRB1, PAX2, CES5A, HOXD9, SHISA9, SYT14, GBA3, ST8SIA5, KIAA1549, PLCE1, EPHA10, DMP1, PSG7, MAEL, GNG13, TNC, JPH3, DLX2, KCNK3, NGEF, COL12A1, GRM8, PDPN, HOXC9, EDN2, ABCC12, KRT85, GPR26, DDX4, GABRP, MAMDC2, TLCD5, LRRC31, GRHL2, DMRT1, RPTN, PHYHIP, LAMA3, GP2, MET, SYNPO2L, MYH8, NXF2, SIX4, RSPO4, HEPHL1, APOA5, KRT76, HYDIN, SFRP1, ADCY5, PKHD1, SLC15A1, FOXF1, TMEM74, PCP4, DLK1, CAPN6, NPTX2, OR10H1, FMO3, FJX1, PIEZO2, KIAA1755, G6PC2, TMPRSS2, GSC, HSPB7, MAGEL2, NAA11, DLX5, SLC1A2, VAX1, OVOL2, PHACTR3, HHLA1, TACC2, CYP11B1, XKR5, GJD2, DNAAF6, HTR1D, CYP27C1, PRAMEF1, CBLN4, EGFL6, ZNF423, CDH6, ASPA, GLP2R, VSTM2L, CTSV, SYT13, HNF1B, P4HA3, OTC, RSPO3, SLC9A2, GREB1L, NKX2-3, ELAVL4, MS4A15, CDH17, BDNF, ULBP1, BTC, FAXC, FAM162B, HTR5A, RXRG, IGFBP5, LOXL4, ALK, PCSK2, KCNIP3, THBS2, DLX3, SOX21, SOHLH2, PLEKHS1, FLRT3, ART3, FOXL2NB, ALDH1A3, ZNF705D, TNNI1, SLC5A7, TMEM132A, PTCHD1, CSRNP3, SOWAHA, KRTAP3-3, PABPC1L2A, VCX3B, XKR4, ADAMTS8, HECW1, MEGF11, PCDHB9, MMP10, FOXN4, ST6GALNAC5, TACR1, LRRC4B, GPR78, MMP2, GRM4, NT5C1B, APELA, ARHGAP44, SLC22A10, UPK1B, SLC35F1, ADCY2, CNTN4, UNC5D, EDIL3, SULF1, SYT15, NRIP2, CACNB2, MNX1, CHST9, OOSP2, CCN1, VEGFD, HOXD8, EGFR, KCNJ12, ZIC5, SNTN, AADAT, CDC20B, GRM5, HMX1, RGMA, KCNJ5, CXCL12, FAM13C, RPE65, ADH1B, FOXL1, MYPN, NEUROG1, SSTR5, GLT6D1, PALM2AKAP2, RGS20, KCNS3, LINGO1, PCDH11Y, COL1A2, PDE11A, MAGEA12, PROX1, ATP8B1, MRO, PKP1, SPACA1, PRIMA1, TP73, ZNF454, CASQ2, SLC2A2, PGBDF, PNPLA3, GRIN2B, GABBR2, SLC12A1, ALPP, CHRNB3, C1QTNF1, NPFFR1, FAM181A, CFAP61, MARVELD3, TNFRSF11B, HOXD10, PLPP4, KCNH1, SLC2A10, SULT2A1, UGT3A1, ITGB6, BHLHE22, CAMK2A, HOXB6, SLC6A17, UNC93A, SERPINB5, TAT, ADH6, CSPG4, NKAIN1, AMOTL2, MS4A10, CDX2, PTPN21, EFEMP1, ELOVL2, ASTN1, PGBD5, PNPLA5, HOXC6, TRPA1, CCDC198, ADCYAP1R1, C14orf39, LGR5, SLCO2A1, GAD2, TRPM8, DLX1, FZD7, SERPINA5, NEUROG2, CD276, HTR2A, RPL26, VAT1L, AMER3, IVL, PPM1E, SLC1A6, PBOV1, ANO1, PRRG3, ADAMTS15, GABRG3, MN1, PURG, SLC22A2, RGR, IRX5, FZD10, UGT1A9, MMRN2, DNER, SYDE1, MAB21L4, TTPA, PRND, CSRP3, COX8C, CFC1, TBX4, STRA6, GOLGA8G, SIX2, GLDN, LIN28B, SPAG11B, ITIH5, LIPG, POU4F2, PREX2, C1orf141, FATE1, ADAD1, AKR1D1, LGI1, CYP3A7, GPR22, PRR15, KIF26A, PLPPR1, LRRC10, KIRREL1, AFM, CDH22, SRRM4, PCDHA11, CPLX2, USP2, TIMP3, DNAH11, FGF5, STC1, SPAG17, GAGE1, CYP2C9, LIMCH1, BOLL, ELMOD1, STXBP5L, UROC1, KCNQ4, RETNLB, DUXA, SORCS2, NPHS2, STUM, FSD2, ARHGAP28, NRG4, ADRA2C, SCUBE1, COL5A1, TRIM42, BMPER, KRTAP9-2, NTRK3, FGF7, NR2F1, CRISP1, MASP1, CDK5R2, FRMD1, SFTPA1, CAP2, HAS2, PPP1R3C, GHR, PROP1, KCNC1, KRT27, LAMC2, FIBIN, ISX, DMRT2, PRAMEF18, FTHL17, ISM2, ENTPD3, DYDC2, TMEM215, ASZ1, PPP2R2C, ARHGAP36, CYP4A22, WNT2, PCDHA8, FRAS1, LRRC71, AGXT2, TMEM132C, PRR23B, CDH13, TMEM98, RTL8B, CCL1, SOX11, NEUROD4, FOLH1, MAGI1, RASL11B, PCDHB4, THY1, EGFLAM, LCE1A, PAX9, NKAIN4, MYOD1, ASB15, FGD1, THSD4, KIF1A, NDRG4, PXDN, NKX2-1, LHCGR, SLC25A31, FRG2C, COL4A2, PRAMEF19, TRPM3, SHISA3, GPR50, FAM135B, CYP2F1, APLNR, KRTAP9-3, GREB1, IGSF1, DAPL1, IRX3, MKX, ASCL1, ACRV1, PEX5L, FLRT2, SCN3B, HOXC8, SIX3, PROM2, DPYSL5, ESRRB, TPD52L3, CYP39A1, NWD2, SHISAL1, TSLP, CHRNA7, PCDH8, SYT3, BEND6, CSMD1, TSPAN11, CHST1, JCAD, HAND2, HOXB7, SLC6A2, RANBP3L, GALR1, ATP1B4, KRTAP24-1, CAV3, ENO4, TMEM100, DIPK2B, PRAMEF13, SNAI2, NR2E1, CCDC8, WNT5A, MYRIP, ERC2, PCDHA2, PAPPA, OLIG3, FEZF1, ITGA8, CACNA1C, PCDHA3, LMX1B, STXBP6, FLRT1, SUSD5, ANO7, SCEL, TCF21, B3GALT5, MXRA5, TFAP2A, PCDHAC1, KLF17, TFAP2B, C1orf210, TMC7, ALDOB, RBPMS, HMX3, NRG2, LRRC32, WIF1, VSTM5, SYT2, GLYATL1, TCHH, ANTXR1, ANO2, ANXA13, HAND1, GRIN2A, ADCY8, MYBPC1, ARHGAP40, SLC28A1, WT1, C2orf72, DCX, EDNRB, SIX1, ST8SIA3, SCARA3, TMEM207, PDZRN3, HES2, GGT6, SLC7A14, ARHGEF16, CCDC74A, FOXD3, PDZRN4, GKN1, F9, VGLL1, SLC28A2, PLA2G10, ACTC1, ARFGEF3, CLDN4, SSX5, CCBE1, IYD, KCNA5, RBFOX1, FAM217A, ESYT3, PRMT8, LHX6, KCNH5, SPRY4, RFX4, TMEM132B, NHLH2, REM1, TDRD5, GDF6, CGNL1, NPY, GPC4, ACTBL2, SHROOM3, TSPYL6, HOXD13, TMEM108, CYP4A11, CRHR1, HNF4A, PRDM12, PDLIM3, TAFA4, TSPAN12, NRSN1, NPVF, HOXB8, ADGRF5, INSM2, CPA1, CTNND2, A1CF, MYOCD, FZD4, KCTD8, FAM216B, EPB41L4B, VWC2, MYO1H, GALNT17, WTIP, SPAG11A, CCNO, ADAM33, IGFL2, RAET1L, ESRP1, RAET1E, GDF10, NEUROD1, PTPN5, ANKS4B, ADAMTSL3, PATE4, POTEM, SEPTIN14, RADIL, SMYD1, ST6GAL2, POU6F2, TMEM37, BRINP1, KRTAP4-4, PKNOX2, AADAC, DMRT3, LMOD2, FABP3, NKX2-8, KLB, C1QTNF7, RGS22, PRKAA2, DIRAS3, EVX1, DSCAML1, PSG3, GDAP1L1, SOX17, TENT5D, VSX1, RGN, CYP19A1, NOVA2, TDRD6, RS1, PIGR, FGG, CHRM5, PCDHA4, GADL1, KCNJ9, PTPN14, RSPO2, C6orf141, RIMS4, MAGEA6, FARP1, CLGN, OPRK1, CLDN1, SPPL2C, PCDHB15, SYN2, BHMT2, GAD1, PCARE, TBX3, ADAMTS2, FRG2, RASD2, DSCAM, PCSK9, NPAS3, KRT4, C1QTNF8, ANKRD62, KRT82, DNAH9, PCDHA13, FAM43B, MYH2, ADRA2B, PHOX2A, PLA2R1, DACT2, INSM1, SHANK3, KIAA1217, BMP8A, SLC30A8, GK2, C8orf34, HOXC13, NALF2, LY6K, CA10, ISLR2, ABRA, DAB2IP, FREM2, QRFPR, SOST, SYT6, TMEM266, IRX2, HOXD11, CRX, APOH, GRM6, NTM, KIF25, SALL1, MEX3B, BMP7, SLC17A6, MYOZ2, MROH9, NR2E3, FGFR3, KRTAP13-2, SHC3, CLDN14, ANGPTL2, COLEC10, TAC1, PCDHB8, TBX5, SEMA6A, LARP6, UBE2U, GLIS1, LVRN, SPARCL1, OTOR, CDH4, KRT222, CAMK1G, KANK4, C2CD4A, GNG12, EFS, MATN3, CCDC169, ABCA8, UCHL1, VSX2, ANGPTL1, OGDHL, EN1, BNC1, MC2R, AKR1B10, UNC79, SOWAHB, C7orf33, ZNF536, TCERG1L, ASPN, NEUROD6, VSNL1, SFRP4, CTXN2, SOX9, POU2F3, LHX9, UGT1A1, HS6ST2, CYP2A13, SIM1, GABRA4, KCNJ6, GNA14, PLEKHG4B, GATA4, FNDC1, EYA1, PCDHB7

Column: 41531_2026_1526_MOESM5_ESM.xlsx-Severe_Stage-Target
Genes (313): CPE, RALYL, FOXA1, PCDHB7, LHX8, CHRM2, EFNB3, SPARCL1, GLYATL2, MDGA2, PRKAA2, SLC16A12, MYOZ2, RNF183, RGS21, AHNAK2, CDK5R2, CSRNP3, CACNA2D1, ADRA2C, TRIM72, ERBB4, PWWP3B, CYP1A2, ISM2, SACK1C, TOX3, OR51E2, RFTN2, PCDHA10, SLC12A5, EPHA5, HOXC13, IL33, DIO2, CFHR4, SPTBN4, WFDC13, TLL1, FBXO17, PRR18, TUSC3, GMNC, CNTN6, SULF1, CREB3L1, HAPLN1, GPRC5A, GRM5, HECW1, GPR158, GALNT9, EFNA2, ANO3, EYA4, MYOCD, ROBO2, KLK10, EPHA7, HNF4G, KCNJ6, SLC5A12, GRIA2, ZFHX4, TAC1, TEX19, CHRNA3, MEPE, TRDN, NOVA1, GPX8, LY6K, LRRTM1, CFHR3, SRARP, KIRREL2, SPDYE5, POU4F2, EMCN, CNTN4, GABRG3, TMEM207, VGLL3, CLVS2, LRRC10B, ADAMTS8, GABRG2, KCNH5, RIMS4, CRISP1, NOX4, PCDHA1, CDH10, GRID2, LRRC4B, FOLR1, ZNF750, WNK2, HAS1, RNASE13, SOX2, RAET1E, TMPRSS4, CHST9, PCDHA2, ZBTB8B, OR9Q1, LMOD2, PCDHAC2, ERBB3, DPF1, FANCD2OS, TMEM145, PCSK1, CACNG2, NPHS1, SPRY4, DPYSL5, CABCOCO1, NCAN, HOXA13, HCN4, SYT10, LHFPL5, CYS1, ZIC4, SYDE1, CACNA1G, ZIC5, UNC5D, LHX1, C18orf63, OTOGL, PALMD, PCLO, PCDH7, TBR1, GULP1, HCN1, PCDHA9, FOXP2, CDH22, PTPRZ1, KCND2, SYNPR, PCDHB11, PCDHA4, RSPO3, STAC2, FIBIN, SLC7A2, GRM1, EIF4E1B, ADGRL3, GABRA1, SYT4, GFRA1, ABCA8, PCDHA6, DGKB, AMOTL2, CNTN3, KCNB1, FERMT1, IL3, SLC28A2, EEF1A2, ZIC1, LRIG3, CYP27C1, UNC80, SLC25A18, FSTL5, EXOC3L2, SLITRK6, SYT2, ADGRL2, AMER2, HOXB5, GLIS2, FGFR3, NPY1R, COLEC10, SOX21, PDE4C, FUT9, SOWAHA, SLC17A6, STUM, ELAVL3, LRRTM3, SLC9A2, PPP3R2, HOXC11, PLCXD3, C14orf39, NOTUM, SAMD5, SGCZ, COL1A1, IGF2, PRR15L, GPR4, CASKIN1, CDX2, HOXA7, NCCRP1, MBL2, FOXL2, GABRA4, BCAN, GAL3ST3, ADH1B, NFATC4, PDE6A, PCDHA5, HOXC8, NTS, TNP2, SALL3, GAD2, POTED, IGF2BP1, GLRB, RGS4, FMOD, SYT15, SLC30A8, ABCG4, GABRG1, EXD1, EFEMP1, SCN1A, IL20RA, RUNX1T1, GOLGA6D, ATP6V0D2, POU3F2, LRRC71, EPHA3, PRRX1, SLC35F1, DCC, HOXC10, SYPL2, SPACA1, DYDC2, KLK15, PAX2, MFAP4, RNF128, CALCA, VGLL2, ANTXR1, MOG, A2ML1, NEUROD2, SLC22A2, IBSP, IL22RA2, KLF17, ABCA12, SPDYE1, C2orf72, JPH2, LRRC3B, SLITRK3, PCDHB16, PHYHIPL, CELF3, C20orf173, BBOX1, ADAM2, GOLGA6C, TEX15, MIOX, ARHGEF15, ID4, B4GALNT1, ADIPOQ, NOVA2, DSC3, FGF23, UGT2B7, HAND1, SULT6B1, GSG1L, EPB41L4B, PDE10A, ASB5, SLC7A14, XKR4, GJC1, CCDC80, GPR12, PCDH11Y, CSMD3, TTLL10, SYT7, GJD3, CTCFL, CCDC83, SLITRK2, SLC6A15, THSD7B, NOL4, RIMS1, FLRT2, EN2, PPM1E, LIN28A, ISL1, RND3
